Paper: PMC10229467
Source: Rummagene, which extracts columns of genes from supplementary tables. Genes are given as human symbols even where the study used another organism, and not in the table's order.

Column: 11095_2023_Article_3469.nxml--Receptors
Caption: CBD also acts on various non-endocannabinoid receptors (Table **I**)  Major Receptor Targets of CBD and their Potential Indications in Brain DisordersCB1CB2GPR3GPR6GPR12GPR55TRPM8TRPA1TRPV1TRPV25-HT1Aμ-opioidδ-opioidPPAR-γα1-glycineα1β-glycineα3-glycineGABAAFAAH
Genes (11): CNR1, CNR2, FAAH, GPR12, GPR3, GPR55, GPR6, TRPA1, TRPM8, TRPV1, TRPV2
